Paper: PMC13634420
Source: Rummagene, which extracts columns of genes from supplementary tables. Genes are given as human symbols even where the study used another organism, and not in the table's order.

Column: v1.xml-Table_3-Correlation_coefficients_P_value
Genes (5): IL10, IL17A, IL2, IL4, IL6
